Paper: PMC8728169
Source: Rummagene, which extracts columns of genes from supplementary tables. Genes are given as human symbols even where the study used another organism, and not in the table's order.

Column: gkab794.nxml--Category
Caption: a curation workflow. The data sources used for gene sets are listed in Table **1**  Total numbers and sources of the categorized gene sets for comprehensively annotated speciesG1G2G3G4G5G6G7G8G9
Genes (6): BAG6 C6orf47 MSH5 PRB3 GPANK1 CLIC1
